Paper: PMC6997034
Source: Rummagene, which extracts columns of genes from supplementary tables. Genes are given as human symbols even where the study used another organism, and not in the table's order.

Column: CTI2-9-e1107-s002.docx-1-Gene
Caption: trial of community‐dwelling older adults between 65 and 82 years old was initiated in 20**1**  Click here for additional data file
Genes (5): MYC IRF4 PAX5 GAPDH AICDA
